Paper: PMC12506482
Source: Rummagene, which extracts columns of genes from supplementary tables. Genes are given as human symbols even where the study used another organism, and not in the table's order.

Column: mmc1.pdf-4-GAPDH; mmc7.pdf-14-GAPDH
Genes (10): EDN1 FIGN FN1 LYVE1 NOS3 PECAM1 SLIT2 SULF1 THY1 TPM2

Column: mmc1.pdf-5-Unnamed_0; mmc7.pdf-15-Unnamed_0
Genes (8): ANGPT2 CDH5 KDR PLAT SELP SERPINE1 TBXAS1 VCAM1

Column: mmc4.xlsx-Supra_vs_Porta_DEG-target_id; mmc4.xlsx-Supra_vs_Porta_DEG-GENE
Genes (231): ABCB1 ABCB11 ADAM23 ADGRF5 ADGRG6 ALDH1A3 ANKRD18A ANKRD18B ANO9 APCDD1L AQP1 AQP3 ARHGAP4 ARHGEF26 ASAH1 ASPHD2 BAG2 BASP1 BDNF BICC1 BST1 BTC C1orf21 C3orf70 CADM1 CAPN11 CARD11 CCDC152 CCDC190 CCDC3 CCDC74A CCDC80 CCL5 CCNA1 CCND2 CD200 CDH11 CDHR1 CDKN2A CDKN2B CDO1 CEACAM21 CFAP58 CFH CFI CLEC2B COL3A1 CPA3 CPE CRHBP CTSC CXCL6 CYB5R2 DAW1 DCAF12L1 DDIT4L DHH DNASE1L3 DOCK10 DUSP23 DYRK4 DZIP1 EDIL3 EDNRB ENPP1 EPB41L3 EPHB2 ERVFRD-1 F2RL2 FAM13A FAM78A FBLN5 FIGN FILIP1L FN1 FOLH1 FUT8 GATA6 GCNT1 GDF6 GGT5 GIMAP5 GLIPR1 GOLGA8A GPC4 GPR160 GPX3 GRB14 GREB1 GRIK5 GSN GYPC HAPLN3 HGF HMGA2 HS3ST1 HTR1B HTR2B IGF2BP1 IGF2BP3 IL18R1 IL33R IL7R ITGA1 ITGA9 JPH1 JPH2 KALRN KCNN2 KIAA1614 KIF17 KLHL29 KLRG1 KRT7 KRT80 LBH LOXL1 LPAR4 LRATD1 LRIG1 LRIG3 LTK LYPD6 LYVE1 MAF MAP1A MATN3 MCTP1 MDFI MEST MFSD2A MGARP MMP16 MOCOS MPZL2 NAALADL2 NAP1L2 NBPF14 NEGR1 NETO2 NFATC4 NKX2-3 NLGN1 NOSTRIN NOTCH2NLB NPFFR2 NRK NSG1 NUDT11 OTOGL PAK1 PARP8 PCDH10 PCDH7 PCDHGB1 PDE2A PDE3A PDGFRL PGAP4 PIEZO2 PLAC8 PLAC9 PLCL1 PLTP PMEPA1 POU4F1 PRAG1 PRKG1 PSD3 PTGS1 PTPRJ RASGRF2 RCAN2 REC8 ROR1 RSPO3 RUNDC3B S1PR4 SALL2 SAMSN1 SCN3B SCUBE1 SEMA3D SEMA6D SEMA7A SH3BP1 SH3RF2 SHC3 SHISA2 SHROOM3 SIRPB2 SLC12A2 SLC6A17 SLC6A4 SLIT2 SOCS2 SPECC1 SPOCK1 SRC SRPX2 SSTR1 STAT4 STEAP1 STEAP1B STK26 STMN3 SULF1 SULT1B1 SULT1E1 SVEP1 TAGLN TBX18 TCEAL7 TFPI2 TGFBI TMEM163 TMEM47 TNFSF18 TOX TPM2 TRPV2 TSHZ2 TUB TUSC3 TWIST1 TXLNB VAV3 VGLL3 VLDLR WSCD1 ZIC1
